Paper: PMC11802449
Source: Rummagene, which extracts columns of genes from supplementary tables. Genes are given as human symbols even where the study used another organism, and not in the table's order.

Column: 10038_2024_Article_1308.nxml-Table_1-Gene
Genes (21): PARN, UBE2F, CRACR2A, HGD, UHRF1, AMELX, CXXC1, CRB2, SMN1, NOX5, SRI, F8, SGCE, PKHD1, NIPBL, KIF5A, FRMD7, EPS15, ABCA4, CAPS, OTC
